Paper: PMC6064624 (part 2 of 2)
Source: Rummagene, which extracts columns of genes from supplementary tables. Genes are given as human symbols even where the study used another organism, and not in the table's order.

Column: 13046_2018_842_MOESM3_ESM.xls-TM_36h_vs_0h_2_fold_up_genes-Unnamed_9
Caption: the regulation of ER stress resistance and cell metastasis, Mel-RM cells were treated with **3**  Table S1. Differentially expressed genes. (XLS 4331 kb)
Genes (1017): ABCA7, ABCC8, ABCG1, ABI3BP, ACRBP, ACTL7A, ADAM21, ADAM8, ADAMTS1, ADAMTS9, ADARB2, ADGRB1, ADNP, ADPRM, ADTRP, AFAP1L2, AFF4, AFMID, AGMAT, AGR2, AHI1, AHSP, AIRE, AKAP6, ALAS2, ALDH1L2, ALDH4A1, ALDH5A1, ALDOB, ALG2, ALOX15, ALS2CL, AMIGO2, AMT, AMY1C, ANGPTL1, ANGPTL4, ANKRA2, ANKRD11, ANKRD22, ANKRD29, ANKRD42, ANKS6, ANO2, ANO9, ANTXR2, ANXA2, APLF, APOD, APOF, AQP1, AQP2, AQP6, ARAP2, ARC, AREG, AREL1, ARHGAP25, ARHGAP8, ARHGAP9, ARHGEF2, ARHGEF6, ARID1B, ARMC12, ARMC2, ARPP21, ARRDC4, ASB16, ASF1A, ASGR1, ASGR2, ASIC2, ASNS, ASS1, ATF3, ATF4, ATG13, ATL1, ATOH7, ATP13A1, ATP6V1G2, AVIL, AXDND1, AZGP1, AZI2, BACH1, BBOF1, BBS1, BCAN, BCL11A, BCL2L11, BCL2L14, BCL7A, BDNF, BEST1, BEX2, BEX5, BHLHA15, BIK, BIRC3, BKGD, BMP7, BOK, BSN, BSPRY, BTG1, C1orf162, C2orf15, C4BPA, C5AR2, C6orf141, CA13, CACNA1B, CACNA2D1, CACNA2D4, CACNB2, CACNB3, CACNG4, CACNG5, CACNG8, CADM2, CALCOCO1, CALCOCO2, CALR, CAMTA2, CANX, CAPN13, CAPN9, CASP14, CASQ1, CATSPER4, CBS, CCDC191, CCL3, CCN2, CCPG1, CD101, CD163, CD163L1, CD300E, CD5, CD55, CD6, CD8A, CD93, CD96, CDC42EP1, CDC42EP3, CDC42EP5, CDH10, CDH15, CDH19, CDK2AP2, CDK5R2, CDKN2A, CEACAM1, CEACAM19, CEACAM3, CEBPA, CEBPB, CEBPG, CEP104, CFAP263, CFAP91, CGA, CGB2, CHMP1B, CHRNA1, CHRNB2, CIMAP1C, CIMAP1D, CIMIP1, CISH, CLCF1, CLCNKA, CLEC10A, CLGN, CLIC4, CLIP3, CNIH2, CNNM2, CNR2, CNST, CNTN4, COL13A1, COL15A1, COL19A1, COL24A1, COL26A1, COL4A1, COL6A2, COMP, CORIN, COX4I2, COX6A1, CPNE6, CRADD, CRBN, CRCT1, CREG1, CRELD1, CRHR2, CRIP1, CRMP1, CROCC, CRYGA, CSH1, CSPG4, CSRNP1, CST3, CST5, CSTA, CTAGE1, CTAGE4, CTH, CTNNA2, CTNNA3, CTRC, CTSO, CXCL3, CYBA, CYP3A43, CYP4V2, CYTL1, DCST2, DDIT3, DDIT4, DDOST, DDR2, DDRGK1, DERL2, DERL3, DHDH, DIO2, DKK3, DLG3, DLGAP1, DLX2, DMAC1, DMD, DMRTA1, DMRTB1, DNAH7, DNAJB11, DNAJB9, DNAJC10, DNAJC3, DNAJC6, DOCK6, DOK1, DRP2, DTNB, DTX1, DUOX2, DUSP5, DUSP8, EAF1, ECM2, EDA2R, EDEM1, EDIL3, EEF2KMT, EFEMP2, EGFL8, EGR1, EGR2, EGR3, EGR4, EIF2AK3, ELMOD1, ELOVL4, ELSPBP1, EMX1, EPHB6, EPHX1, EPHX2, EPN3, EPPK1, ERAP1, ERBB2, ERBB3, ERLEC1, ERMAP, ERO1B, ERP44, ERRFI1, ESAM, ESM1, ESYT1, EVC, EVPL, EXOSC6, F11, F5, F7, F8, FAM110D, FAM117B, FAM135A, FAM161B, FAM171A1, FAM3B, FARP2, FASLG, FBXO17, FBXO40, FCAR, FFAR4, FGF4, FGFBP1, FGFR1, FGFR2, FGFRL1, FICD, FKBP10, FKBP11, FLRT2, FLT1, FMN2, FN3K, FNDC3B, FOXA2, FOXA3, FOXD4, FRAS1, FRMD1, FSCN2, FST, FSTL5, FTH1, FUT1, FUT7, FYRD1, GABRP, GAD1, GADD45A, GADD45G, GAL, GAS2, GCC1, GDAP1L1, GDF15, GDF2, GDPD1, GFPT1, GIMAP6, GJA8, GJB3, GLI1, GLRB, GLRX2, GNG13, GOLGA8A, GOLT1A, GOLT1B, GOT1, GPC2, GPD1, GPHA2, GPLD1, GPR119, GPR15, GPR155, GPR173, GPR31, GPR34, GPR45, GPRASP3, GPRC5D, GPT2, GPX2, GRB7, GRID2, GRIK2, GRIN2A, GRM5, GTF2IRD2, GTPBP2, H6PD, HAMP, HAND1, HAP1, HAPLN1, HBEGF, HCAR2, HCK, HCLS1, HDAC9, HDGFL1, HERPUD1, HEYL, HFE, HHIPL1, HIC1, HKDC1, HLA-DQA1, HNF1B, HNF4A, HOXB8, HOXB9, HOXD3, HRC, HRG, HRH1, HRK, HSD17B12, HSD17B6, HSPA13, HSPA5, HTRA3, HYOU1, IAPP, ICAM5, IDH1, IDNK, IDUA, IER3, IFNA4, IFRD1, IFT140, IFT27, IGFBP1, IGFBP3, IL11, IL12A, IL12RB1, IL17RD, IL18BP, IL19, IL1RAPL2, IL1RN, IL20RB, IL21R, IL24, IL2RB, IL6ST, INHA, INHBE, INSIG2, INSL3, IQSEC1, IRAK4, ISG20, ISLR, ISM2, ITIH4, ITIH5, IZUMO4, JAG1, JDP2, KCNE1, KCNE5, KCNG1, KCNJ12, KCNK15, KCNK3, KCNK9, KCNV2, KCTD16, KCTD20, KIAA0513, KIAA1614, KIAA1755, KIF1A, KIF21B, KIF9, KIRREL3, KLF4, KLF5, KLF8, KLHDC1, KLHL18, KLHL2, KLHL3, KLK2, KLK3, KLK5, KLK6, KMO, KRT13, KRT16, KRTAP4-12, KRTAP5-8, KRTAP5-9, L3MBTL2, LAD1, LAIR1, LAMA1, LAMA4, LAMB2, LAMB3, LAPTM5, LARP1B, LARP6, LATS1, LCE2B, LCN8, LCORL, LGALS7, LGALS9, LIF, LILRA4, LIMD1, LMAN1, LMBRD2, LMO2, LMO4, LNX1, LOX, LOXL3, LOXL4, LPA, LPAR5, LRAT, LRP10, LRRC2, LRRC31, LRRC73, LTB4R, LTK, LURAP1L, LY6G5C, LY6G6F, LYL1, LZTFL1, MACROH2A2, MAFF, MAGEB1, MANF, MAP1LC3B, MAP3K7CL, MAP7, MAPK8, MAPK8IP1, MASP2, MATN4, MBOAT7, MCF2L, MCFD2, MCL1, METTL27, MEX3B, MIA2, MIA3, MIB2, MICAL2, MINPP1, MIOX, MIS12, MITF, MMP1, MMP11, MMP19, MMP2, MMP28, MORC4, MPEG1, MROH7, MRPS30, MSC, MSX1, MT3, MTCL2, MTHFD2, MUC3A, MXD4, MYBL1, MYF6, MYO16, MYO1F, MYRF, NANOG, NAT2, NAV1, NAV2, NDRG1, NEB, NEK3, NEU4, NEURL2, NFATC4, NIBAN3, NIPAL2, NKX2-3, NLRC5, NLRP1, NLRP3, NME5, NMRK1, NOG, NOS1, NOX1, NOX4, NOXA1, NPHS2, NPY, NPY1R, NR0B2, NR4A2, NR5A2, NRP1, NSG2, NT5E, NTSR1, NUCB2, NXF3, NYX, OGT, OPN1MW, OR10J1, OR11A1, OR1D4, OR1L3, OR2A7, OR2B6, OR3A3, OR4S1, OR51G1, OR5A1, OR5AP2, OR5L2, OR5P2, OR5V1, OR7A17, OR8D2, OR8U1, OS9, OSCAR, OSTC, OTUD1, OVGP1, P2RX1, P2RY13, P4HA1, P4HA2, P4HB, PABPC1L, PALD1, PALM, PANX3, PAPSS2, PARM1, PARP11, PATJ, PAX8, PBLD, PCDHGB4, PCDHGC5, PCK2, PCNX2, PDE4DIP, PDE5A, PDGFA, PDGFB, PDIA2, PDIA3, PDIA4, PDIA6, PELI1, PEX6, PFN4, PGA5, PGC, PGM3, PHGDH, PHLDA1, PKLR, PKP2, PLA2G4D, PLAAT1, PLAT, PLD3, PLG, PLPP5, PLXNB3, PMAIP1, PMEPA1, PNRC1, POLR1B, PON3, POPDC2, POU6F2, PPIB, PPM1M, PPP1R15A, PPP1R3F, PRAF2, PRDM11, PRDM12, PRDM5, PRDM8, PRDX3, PREPL, PRIMA1, PRKAB2, PRPF18, PRPH, PRSS16, PRSS3, PRSS36, PSAT1, PSG11, PSG2, PSORS1C1, PSPH, PTGER1, PTGIR, PTGS2, PTPDC1, PTPRH, PTPRN, PTX3, PYCR1, PYGB, QPCTL, RAB28, RAB2B, RAB40A, RABIF, RALGDS, RAMP1, RAPGEF4, RASD2, RASGRP4, RAX, RCAN1, RDH5, RELB, RERG, RFC1, RFTN2, RGCC, RHOF, RHOV, RIMS4, RIPPLY3, RNASE4, RNASE7, RNF125, RNF13, RNF149, RNF41, ROBO3, ROBO4, RPL22, RPL23, RPL24, RPL28, RPL3L, RPS6KA2, RPS6KL1, RRH, RSPH9, RSRP1, RWDD2A, S100P, S1PR3, SARAF, SBK1, SCG3, SCG5, SCN3B, SCN9A, SCRG1, SCRN3, SDF2L1, SDS, SEC24D, SEC61A1, SEC61A2, SEC63, SECTM1, SEL1L, SELENOP, SELENOS, SEMA3C, SEMA3D, SEMA6C, SERP1, SERP2, SERPINA1, SERPINA6, SERPINB7, SERPINB8, SERPIND1, SESN2, SETD7, SGPP1, SH3BGR, SH3YL1, SIL1, SIRPB2, SIX6, SLC13A3, SLC16A9, SLC17A2, SLC17A3, SLC17A7, SLC1A4, SLC1A5, SLC20A1, SLC22A15, SLC22A4, SLC23A3, SLC26A7, SLC29A3, SLC2A10, SLC2A5, SLC30A2, SLC30A4, SLC31A1, SLC33A1, SLC35B1, SLC38A2, SLC39A3, SLC3A2, SLC6A15, SLC6A16, SLC7A1, SLC7A11, SLC8A3, SLC9A9, SLCO1B3, SLITRK2, SLITRK6, SLPI, SMIM11, SMOX, SMR3A, SMYD1, SNX20, SOCS2, SOFU1, SPACA9, SPATA22, SPATS1, SPDYA, SPIN3, SPINT2, SPMAP2, SPN, SPRN, SPRR2B, SPRR2D, SPRY3, SPRY4, SPTBN4, SRGAP2, SRXN1, SSR1, SSR3, SSR4, ST3GAL3, ST6GALNAC2, ST7L, ST8SIA2, STAR, STK38L, STT3A, SULT4A1, SUMF2, SVEP1, SYNE1, SYNGR1, SYT11, SYTL1, SYVN1, TAAR2, TAC3, TAGAP, TAGLN3, TAS2R13, TAS2R40, TAS2R50, TAS2R9, TAT, TBC1D32, TBC1D8, TBL1X, TBX3, TBXAS1, TCEA1, TCEA2, TCN1, TES, TESMIN, TEX15, TFE3, TFF3, TGFA, TGM2, THAP5, THBS2, THPO, TIAM1, TICAM2, TIGD6, TIMP1, TLE2, TLE6, TLK1, TLL1, TLR5, TMED2, TMED7, TMEM200A, TMEM35A, TMEM38A, TMEM39A, TMEM41B, TMEM47, TMEM50B, TMEM52, TMEM61, TMEM8B, TMOD2, TMPRSS13, TMPRSS4, TNFRSF10B, TNFRSF18, TNP2, TNS1, TOGARAM1, TOR2A, TP53, TP53AIP1, TP53I11, TPP1, TPT1, TRAF1, TRARG1, TREH, TREML2, TRIB1, TRIB3, TRIM69, TRIM9, TRPV1, TSC22D2, TSHB, TSLP, TSPAN32, TSPAN8, TSPEAR, TSPYL2, TTC17, TTLL1, TTLL3, TTYH1, TUBE1, TXNIP, UBXN10, UCN, UFM1, UGGT2, UGT2A1, ULBP2, UNC13A, UNC5C, UNC93A, UPK1A, USH1C, VEGFA, VGLL4, VIT, VPREB3, VWA7, WARS1, WDR19, WDR45, WFDC9, WFS1, WNK4, WNT1, WNT10A, WNT9B, XBP1, XIRP2, XPOT, YIPF5, YIPF6, YIPF7, ZBTB33, ZBTB46, ZBTB47, ZC3H7B, ZCCHC24, ZCCHC7, ZCWPW1, ZDHHC11, ZFAND4, ZKSCAN5, ZMYND12, ZNF121, ZNF160, ZNF181, ZNF189, ZNF197, ZNF233, ZNF311, ZNF331, ZNF404, ZNF425, ZNF469, ZNF488, ZNF552, ZNF582, ZNF606, ZNF616, ZNF711, ZNF75A, ZNF75D, ZSCAN18, ZSCAN31, ZSWIM5, ZXDA, ZXDC

Column: 13046_2018_842_MOESM3_ESM.xls-TM_36h_vs_0h_2_fold_down_genes-Unnamed_9
Caption: the regulation of ER stress resistance and cell metastasis, Mel-RM cells were treated with **3**  Table S1. Differentially expressed genes. (XLS 4331 kb)
Genes (1419): A4GALT, AASS, ABAT, ABCC6, ABCD3, ABHD17B, ABL1, ABL2, ACAD10, ACAD9, ACAT2, ACER1, ACOT12, ACOT9, ACP3, ACSS1, ACSS2, ACTB, ACTC1, ACTG2, ADAM19, ADAMTS10, ADAMTS13, ADAMTS16, ADAMTS5, ADAMTSL1, ADD1, ADGRF5, ADGRG3, ADGRG5, ADH1C, ADRA1D, AFF1, AFF3, AFG2A, AHNAK, AIF1L, AIM2, AK5, ALDH1B1, ALDH4A1, ALPL, ALYREF, AMDHD2, AMFR, AMOTL1, AMPH, ANGPTL2, ANKRD18A, ANKRD36B, ANKRD44, ANLN, ANP32D, ANP32E, ANXA8, AOPEP, AP1M2, AP1S1, AP1S3, APCS, APLN, APOA4, APOBEC3B, APOBEC3D, APOL2, AQP10, AQP3, AQP5, ARHGAP11A, ARHGAP18, ARHGAP28, ARHGDIA, ARHGDIB, ARHGDIG, ARHGEF15, ARHGEF39, ARHGEF4, ARID5B, ARL4C, ARL4D, ARMH4, ARRB1, ART3, ARVCF, ASB2, ASB4, ASF1B, ASPM, ASRGL1, ATAD2, ATAD3B, ATAD5, ATCAY, ATF3, ATG4D, ATN1, ATOH8, ATP11A, ATP2B3, ATP6V0D2, ATRNL1, ATRX, AUNIP, AURKA, AURKB, AVPR2, AZU1, B3GALNT1, B3GNT6, B3GNT8, B4GALT2, B4GALT6, BAIAP2L2, BARD1, BARHL1, BATF, BBS5, BCAR1, BCAT1, BCL2L12, BCL3, BCLAF1, BCO1, BFSP2, BIRC5, BLM, BPIFA3, BRCA1, BRCA2, BRF1, BRI3BP, BRIP1, BRSK1, BTN2A2, BUB1, BUB1B, C11orf16, C19orf33, C1S, C1orf116, C1orf21, C2, C20orf144, C21orf58, C9orf40, CA1, CA7, CA8, CABIN1, CABLES1, CABP4, CACNA1B, CAMK1G, CAMKK1, CAPN15, CAPN3, CAPN6, CAPS, CARD8, CASP1, CASS4, CBR3, CBX1, CCDC183, CCDC34, CCDC8, CCDC88A, CCIN, CCKAR, CCL15, CCN5, CCNA2, CCNB1, CCNB2, CCND1, CCND3, CCNF, CCSAP, CD14, CD177, CD200, CD36, CD3E, CD8B, CDA, CDC20, CDC25A, CDC25B, CDC25C, CDC42, CDC45, CDC6, CDC7, CDCA2, CDCA3, CDCA5, CDCA8, CDH24, CDK2, CDK5R1, CDK5R2, CDKN2C, CDKN3, CDSN, CDT1, CDX1, CDX4, CEACAM3, CEACAM7, CELA2B, CENPA, CENPE, CENPF, CENPH, CENPI, CENPK, CENPL, CENPM, CENPN, CENPQ, CENPU, CENPW, CEP128, CEP55, CEP68, CERK, CGAS, CGB1, CHAF1A, CHAF1B, CHCHD6, CHD3, CHEK1, CHGA, CHRM1, CHRNB1, CHRNB3, CHST4, CHST8, CHST9, CHTF18, CIMAP2, CIP2A, CIT, CKAP2, CKB, CKS1B, CKS2, CLASRP, CLCNKB, CLPB, CLTRN, CNN2, CNOT6, CNOT9, CNPY2, CNTLN, CNTN2, COL14A1, COL5A2, COL8A1, COMMD4, COQ2, CORO1C, CORO2A, CORT, CPAP, CPB1, CPXM2, CRB3, CRHBP, CRLF1, CSDC2, CSE1L, CSF3R, CSH1, CSRP2, CTBP1, CTDP1, CTF1, CTNNAL1, CTNNB1, CTNND2, CTSS, CTSV, CTTNBP2, CXCL1, CXCR5, CYP24A1, CYP2A13, CYP2A7, CYP2B6, CYP2F1, DAB2IP, DACT1, DBNL, DCK, DCLK1, DCST1, DCT, DDX3Y, DEFA6, DENND2A, DENND2B, DEPDC1, DEPDC1B, DFFB, DGAT2, DHFR, DHRS2, DHX57, DHX9, DIAPH3, DIDO1, DIP2A, DLGAP5, DMC1, DMXL1, DNAH1, DNAJA4, DNAJC27, DNMT3A, DNMT3B, DOCK10, DOCK2, DOCK3, DOCK7, DONSON, DPP9, DPYD, DPYSL3, DPYSL5, DRC4, DSCC1, DSEL, DSN1, DTL, DTX3L, DTYMK, DUSP15, DUSP3, DYNC1I1, DYNC2I2, DYNLT2, DYRK1B, DYRK2, DYSF, E2F1, E2F2, E2F8, EBP, ECE2, ECM1, ECT2, EFHD1, EGLN3, EHMT2, ELAC2, ELANE, ELF4, ELMO1, EMP1, ENAH, ENTPD2, ENTPD6, EPHA3, EPS8L3, ERAP2, ERBB3, ERCC2, ERCC4, ERG, ERN1, ESCO2, ESPL1, ESR1, ESRRG, ETS1, EVI5L, EWSR1, EXO1, EXOC3L4, EXOSC9, EYA3, EYS, F13A1, F2R, FABP5, FAM107A, FAM110D, FAM131C, FAM151A, FAM167B, FAM180A, FAM20B, FAM234B, FAM43A, FAM53B, FANCA, FANCB, FANCC, FANCD2, FANCG, FAP, FBN1, FBXO5, FCAMR, FCER1G, FCHSD1, FCRL2, FCRL5, FEN1, FFAR2, FGD3, FGD4, FGD6, FGF16, FGF5, FHOD3, FIGN, FIRRM, FLCN, FOLR2, FOSL2, FOXA2, FOXE3, FOXM1, FRG2, FRMD4A, FSCN1, FSIP1, FSTL1, FXYD2, FXYD4, FZR1, G6PC2, GADD45B, GAL3ST2, GAL3ST4, GALNT3, GARIN1B, GAS1, GAS2L1, GAS2L3, GBA3, GCGR, GDPD5, GFRA3, GGA2, GGCX, GGH, GGT1, GGTLC1, GHR, GHRH, GIGYF1, GINS2, GINS4, GIP, GIPC1, GJC1, GLA, GLP2R, GLYR1, GM2A, GMNN, GNAO1, GNB1L, GNB5, GNRH2, GP1BA, GPAM, GPR12, GPR135, GPR146, GPR161, GPR17, GPR18, GPR3, GPR55, GPSM2, GPX5, GRB14, GREB1, GRIA3, GRIK5, GRK3, GSTA2, GSTM5, GSX1, GTF3C2, GTSE1, GUCD1, GUCY1A2, GZMM, H1-4, H2AC17, H2AC20, H2AC21, H2AX, H2AZ1, H2AZ2, H2BC11, H3C10, H3C15, H3C2, H3C4, H3C6, H3C7, H3C8, H4C13, H4C2, H4C3, H4C4, HAAO, HADH, HAS2, HASPIN, HAUS2, HAUS8, HBA1, HBB, HDAC4, HEG1, HELLS, HEPH, HEY2, HIC2, HIF3A, HIRIP3, HLA-DOB, HLA-DQA1, HLTF, HMGA2, HMGB1, HMGB2, HMGB3, HMGCLL1, HMGN3, HMGN5, HMMR, HNRNPA2B1, HNRNPA3, HNRNPC, HNRNPD, HNRNPDL, HNRNPL, HNRNPM, HOXB4, HPGD, HPSE2, HS3ST3A1, HS3ST4, HSD17B14, HSP90AA1, HSPA14, HSPA2, HTR1B, HTR1E, HTR3A, HTR3E, HYAL1, ICA1L, ID1, ID2, ID3, ID4, IDH2, IFI44, IFIT1, IFIT2, IFIT3, IFITM1, IFT81, IGFBPL1, IGHMBP2, IGSF10, IL12RB1, IL17A, IL17RE, IL1R1, IL1R2, IL22RA1, IL32, IL6R, IL9R, ILF3, IMPA2, IMPDH1, INCENP, INF2, ING5, INHBC, INS, INSIG1, IQGAP3, IRAG1, IRF4, ITGA2B, ITGA9, ITGB1BP2, ITIH3, ITLN2, JADE1, JAK3, JPH2, JPT1, KATNAL1, KBTBD2, KBTBD4, KCNC4, KCNE5, KCNG3, KCNH2, KCNH4, KCNH6, KCNIP2, KCNJ1, KCNJ13, KCNK16, KCNK6, KCNMB1, KCNMB4, KCNN2, KHDC4, KHDRBS1, KHSRP, KIAA0513, KIAA1328, KIAA1755, KIF11, KIF13A, KIF14, KIF15, KIF18A, KIF1A, KIF20A, KIF20B, KIF22, KIF23, KIF24, KIF2C, KIF4A, KIF5A, KIFC1, KIR2DL4, KIR3DL1, KLF6, KLHDC4, KLHL14, KLHL4, KLHL7, KLK15, KLK3, KLK4, KLRC1, KLRC4, KNG1, KNL1, KNTC1, KPNA2, KRT20, KRT27, KRT38, KRTAP12-1, KRTAP19-1, KRTAP2-1, KRTAP2-4, KRTAP4-8, KRTAP7-1, KRTAP8-1, KSR2, LARP4, LAX1, LCE2B, LDHA, LGALS4, LIG1, LILRA1, LIMA1, LIMS2, LIN9, LLGL2, LMNA, LMNB1, LMNB2, LNX2, LOC102724197, LOXL2, LPA, LPL, LRP2, LRR1, LRRC15, LRRC17, LRRC41, LRRFIP1, LRRTM1, LSM11, LSM14B, LXN, LY6G5B, LY6K, LYPD1, MAD2L1, MAF, MAGEC2, MAL, MAMDC2, MAN1C1, MAOB, MAP2K6, MAP3K3, MAP3K6, MAP4K1, MAP4K2, MAP7D1, MAPKBP1, MAPRE2, MARCKS, MARCO, MASTL, MATN1, MAZ, MBNL1, MBP, MC3R, MCC, MCCD1, MCM10, MCM2, MCM3, MCM4, MCM5, MCM6, MCM7, MCM8, MDC1, MDGA1, MEF2B, MELK, MFHAS1, MFNG, MGAT5B, MGME1, MGP, MICB, MID1, MIGA2, MIS18A, MIS18BP1, MKI67, MLIP, MLPH, MLXIP, MME, MMP19, MMP21, MMP24, MMP8, MMRN2, MMS22L, MND1, MNS1, MOB3B, MOBP, MPHOSPH6, MPP2, MPP4, MPPE1, MRE11, MREG, MRPL44, MS4A5, MTBP, MTCH1, MTFR2, MTSS1, MUC12, MVK, MX2, MYADM, MYB, MYBL1, MYBL2, MYH10, MYH7B, MYL2, MYL3, MYL9, MYLK2, MYO15B, MYO19, MYO1B, MYO5C, MYOG, MYOZ3, NAA16, NACC2, NANOS1, NAPEPLD, NAPSA, NASP, NAV2, NCAPD3, NCAPG2, NCAPH, NCKAP5, NCR3, NCS1, NDC80, NDP, NDRG2, NDRG4, NDST1, NECTIN1, NEDD4L, NEIL3, NEK2, NEK6, NET1, NF2, NIN, NINJ2, NLN, NLRP5, NMT2, NOCT, NOVA1, NPAS2, NPAS4, NPHP1, NPPA, NPRL3, NPTX1, NR2F1, NR5A1, NR5A2, NRCAM, NRGN, NRIP3, NRM, NRP2, NSD2, NSF, NTN3, NTRK2, NUDT1, NUDT8, NUF2, NUP160, NUP188, NUP205, NUP35, NUP62, NUP93, NUSAP1, OASL, OAT, OIP5, OLIG1, OPRK1, OR10C1, OR10H3, OR1A1, OR1D2, OR1S2, OR2H2, OR4D2, OR4K1, OR4X2, OR51D1, OR51E2, OR52A1, OR5F1, OR8H1, ORC1, ORC6, OXR1, OXTR, P2RX5, P2RY4, PABPC3, PACRG, PACSIN1, PACSIN3, PADI4, PAF1, PAG1, PAQR8, PARD6G, PARP10, PARP2, PASK, PAX3, PAX4, PBK, PBX4, PCDH7, PCDHB1, PCDHB5, PCDHGA12, PCDHGB1, PCF11, PCGF3, PCLAF, PCLO, PCNA, PCOLCE2, PCSK6, PCYT2, PDE4B, PDE4C, PDK3, PDLIM7, PDP1, PEMT, PER3, PERM1, PFKFB2, PFN2, PGLYRP3, PGLYRP4, PGM5, PGS1, PHACTR1, PHF19, PHLDB2, PHTF2, PI15, PIEZO2, PIGQ, PIK3CD, PIK3R5, PIMREG, PIPOX, PIR, PITPNM1, PITPNM2, PITX3, PKMYT1, PKN3, PKNOX2, PLB1, PLCB2, PLCB3, PLCE1, PLCL2, PLCXD2, PLEKHA5, PLEKHF2, PLEKHM1, PLEKHS1, PLG, PLK1, PLK4, PLPP4, PMEL, PMFBP1, PML, PNKD, PNPLA5, POC1A, POFUT1, POGLUT3, POLA1, POLA2, POLD1, POLD2, POLE, POLE2, POLQ, POLR3G, POP1, POU2F3, PPAN, PPARA, PPARGC1A, PPEF1, PPFIA2, PPID, PPIF, PPIH, PPL, PPP1CB, PPP1R1A, PPP1R3C, PPP2R1B, PPP3R2, PPP4R4, PRAMEF1, PRC1, PREX1, PRICKLE1, PRIM1, PRIM2, PRKACA, PRKAR2A, PRKCA, PRMT2, PRMT7, PROP1, PRRG1, PRSS33, PRUNE2, PSD, PSD3, PSG6, PSMC2, PSMC3, PSMC3IP, PSMD1, PSORS1C2, PSPN, PSRC1, PTAFR, PTCH2, PTGDR, PTGER2, PTGR3, PTMA, PTPN14, PTPRO, PTTG1, PTTG2, PYCARD, PYDC1, RAB27A, RAB27B, RAB30, RABL6, RACGAP1, RAD18, RAD23A, RAD51, RAD51AP1, RAD54B, RAD54L, RALGPS2, RANBP1, RANGAP1, RAP1GAP2, RAPGEF1, RAPGEF3, RASGEF1C, RASGRP1, RASSF2, RASSF3, RBBP5, RBL1, RBM25, RBM33, RBMS3, RBMY1A1, RCAN3, RCN3, RDH16, RDM1, RECQL4, REV1, REXO4, RFC2, RFC3, RFC4, RFC5, RFX4, RGS4, RHEBL1, RHOBTB1, RHOJ, RHPN1, RIC1, RIMKLB, RIMS4, RIN2, RIPOR2, RMI1, RNASE1, RNASEH2A, RND2, RNF144A, RNF182, RNF213, RORC, RP2, RPA3, RPP25, RPS6KA4, RPS6KA5, RRM1, RRM2, RRP1B, RRP7A, RSPH14, RSPH6A, RSRC1, RTEL1, RTKN2, RTN4IP1, RTN4RL1, RTN4RL2, RTTN, RUMY1, RUNX1, RUNX2, RXFP4, S100A3, S100A7, SAC3D1, SACK1D, SAE1, SAFB, SAMHD1, SAPCD2, SARDH, SBNO1, SCD, SCD5, SCEL, SCML4, SCN5A, SCUBE2, SDC1, SDHA, SDR16C5, SEC16B, SECTM1, SEMA3G, SEMA4A, SEMA4B, SEMA6A, SERGEF, SESTD1, SETX, SEZ6, SF3B1, SFRP4, SFTA2, SFTPA1, SFXN2, SGO1, SGO2, SH3BP4, SH3GL3, SH3PXD2B, SHCBP1, SHISA2, SHMT1, SIGLEC15, SIGLEC5, SIM1, SIN3B, SIRPA, SIRPB1, SIX2, SIX5, SKA1, SKA2, SKA3, SKP2, SLA, SLC11A1, SLC12A3, SLC16A10, SLC16A8, SLC1A7, SLC22A11, SLC25A10, SLC29A1, SLC29A2, SLC29A3, SLC29A4, SLC2A4RG, SLC2A5, SLC30A2, SLC30A3, SLC35D1, SLC37A2, SLC38A3, SLC39A12, SLC39A2, SLC4A4, SLC5A12, SLC5A2, SLC5A4, SLC6A5, SLC6A7, SLF2, SLURP1, SMAD6, SMARCA4, SMC2, SMC4, SMCR8, SMPD3, SMS, SNAI2, SNAP25, SNN, SNRNP25, SNRNP70, SNRPA, SNRPD1, SNRPF, SNTB2, SNX15, SNX18, SNX8, SOCS3, SOX2, SOX4, SOX8, SP100, SPAG5, SPARC, SPATA1, SPATA12, SPATA18, SPATS1, SPC24, SPC25, SPINK1, SPOCD1, SPOCK1, SPP2, SPRR2G, SPRR3, SRRM1, SRRT, SRSF1, SRSF3, SRSF7, SSH1, SSH2, SSTR2, SSX3, SSX7, ST3GAL4, ST8SIA2, STARD8, STIP1, STK17B, STMN1, STRIP2, SUFU, SULF1, SULT1C2, SUMO2, SUPT16H, SUSD3, SUV39H1, SYNCRIP, SYNE2, SYNGR3, SYNJ1, SYTL2, SYTL5, TAAR8, TACC3, TADA2A, TAGLN2, TAS2R43, TBCD, TBX10, TBX2, TCEA3, TCF19, TCF7, TCOF1, TEDC1, TEDDM1, TEF, TENT5C, TF, TFF3, TGM2, TGM7, TGOLN2, THOP1, THRB, TIA1, TIGD1, TIMELESS, TIMM13, TINAGL1, TJP2, TK1, TKTL1, TM4SF18, TMC8, TMEM176A, TMEM185A, TMEM252, TMEM97, TMPO, TMTC1, TNFRSF21, TNFRSF8, TNK2, TNNT3, TNPO2, TOMM40, TONSL, TOP2A, TP73, TPD52L1, TPPP3, TPX2, TRA, TRAF7, TREX1, TRIM14, TRIM24, TRIM62, TRIM63, TRIM74, TRIOBP, TRIP13, TRIP6, TRMT61A, TROAP, TRPC3, TRPC4, TRPM3, TRPM5, TRPV5, TRPV6, TSGA10IP, TSPAN10, TTBK2, TTF2, TTK, TUBA1A, TUBA1B, TUBA1C, TUBA4A, TUBA4B, TUBA8, TUBB, TUBB3, TUBB6, TUBB8, TUBG2, TUT1, TYMS, TYRP1, UAP1L1, UBE2C, UBE2S, UBE2T, UBE3C, UBR7, UBTF, UCK1, UCN2, UCN3, UCP2, UCP3, UGT2B15, UGT3A1, UHRF1, UMOD, UNC13D, UNC5C, UNC93A, UNG, UNK, UPK2, USP44, USP5, USP54, UTS2R, VAC14, VAV3, VDAC2, VDR, VRK1, VSNL1, VWA5A, WDHD1, WDR4, WDR5, WDR62, WDR76, WEE1, WFDC1, WFDC2, WHRN, WNK1, WNK4, XIRP1, XRCC2, YWHAG, YWHAH, ZAN, ZAP70, ZBTB24, ZC3H13, ZCCHC14, ZCCHC3, ZDHHC12, ZDHHC21, ZFP36L2, ZNF106, ZNF107, ZNF257, ZNF280A, ZNF286A, ZNF385D, ZNF446, ZNF467, ZNF480, ZNF587, ZNF630, ZNF652, ZSCAN22, ZWILCH, ZWINT, ZYG11B
